Paper: PMC11950404
Gene lists read by software from the paper's tables and supplementary files (Rummagene). Names were converted to human gene symbols, whatever the organism studied; row order is not kept.

Column: 41467_2025_Article_57796.nxml-Table_1-Gene_symbol
Genes (6): SIK3 PPIA CASQ1 EGFR RPS6KB1 MPDZ
